Paper: PMC8709734
Source: Rummagene, which extracts columns of genes from supplementary tables. Genes are given as human symbols even where the study used another organism, and not in the table's order.

Column: NIHMS1744539-supplement-7.xlsx-Human_Hearing_Loss_Genes-Gene_Symbol_Human
Caption: Figure S6B, and in basal cells for GWAS risk genes (Figure 6G; Figure S6C; **Table S6**)
Genes (757): NIPBL, CEP57, DVL1, SLC44A4, GAB1, TRMT10C, PLP1, PRDM5, PBX1, PIGV, KCNMA1, CASK, B3GAT3, RBM10, PLCB4, IGF2, ORC1, PHEX, NDUFAF4, AP4B1, BMP4, ERCC8, NDP, EPG5, ZIC1, EDC3, ACOX1, B9D2, ORC6, NOTCH2, TWIST2, PAX2, MED13, KMT2D, OFD1, EDN3, POLR1A, DLX5, TOP3A, TNNT3, STRC, PRMT7, ACO2, HAAO, ANKRD11, HSD17B4, MAB21L1, IARS2, PEX5, CDH2, ESRP1, CNOT1, SH3TC2, FAT4, NF1, BCAP31, PCCB, PCCA, AK2, HSD17B10, TELO2, SP7, COL4A4, NCAPG2, ECHS1, ATP6V0A4, ABHD12, TBL1XR1, FLNA, SHOC2, TMEM132E, RRM2B, SQSTM1, GJC2, CISD2, INF2, WFS1, PHYH, AFF4, HARS2, CCDC28B, PET100, PEX16, PSMD12, POLR1C, USH1C, SMPX, NDRG1, AVIL, SBF2, MRPS28, COG1, CNOT2, KCNH1, DMXL2, PIEZO2, SRD5A3, TRAPPC4, USH1G, FUCA1, TRPV4, MYSM1, TMC1, COX14, KITLG, PDSS1, DHX16, EFNB1, GALNS, TMEM67, WDR37, ARSB, WDR11, COX20, ATL1, SPNS2, PRDX1, SOS1, TTC8, BMP1, FTO, PLCG2, GAA, PNPLA8, GJB1, IL17RD, COL4A3, ACTG1, SPINT2, MITF, MPZ, PROKR2, PIK3R1, PROK2, COA3, GALC, GDF6, OTOG, NOTCH3, KAT6B, PUS3, VDR, TJP2, TP63, METTL5, PRKDC, ASPA, JAG1, PTPRQ, TMEM126A, YAP1, TUBB4A, RAD51, RRAS2, SMAD4, ERCC2, XRCC4, COL2A1, TIMMDC1, TCF4, MED12, PCYT2, TRIOBP, KYNU, PDZD7, THOC6, MPDZ, MRAS, MOGS, BCS1L, SETX, MAFB, MPZL2, IREB2, UBE3B, VPS33B, POLR1D, MMACHC, NEDD4L, COL1A1, ATP6V1B2, TMEM38B, NOP56, SOX2, MAP3K7, AGL, RNF13, MEF2C, WAC, SLC25A4, ZEB2, HUWE1, FBLN5, ATP8B1, NAGLU, CA2, SLC25A24, LARS2, SYT2, CREB3L1, C12orf57, ALG12, DSTYK, MAPRE2, GPRASP2, KANSL1, TRAPPC12, SLC36A2, FANCI, CTSA, COX15, LAMB1, ENPP1, GALE, RPS28, MGP, ZBTB20, COX10, ALG11, AP3D1, SNAI2, COL9A2, RAI1, FMR1, COQ6, FITM2, TRNT1, ABCA5, PEX26, LRP12, CHST14, PAX3, PRODH, COX6B1, IFNLR1, PPP2R3C, FGFR1, PIK3C2A, GPC4, LMX1A, CABP2, RECQL4, SRP72, ADK, PIEZO1, XPA, TCTN3, LMNA, GBA1, UBR1, GBE1, AP3B1, UBE3A, TPRKB, BRCA1, PPP1R15B, NEU1, MYO7A, CCBE1, TPRN, GRM1, GRHL2, GFER, SLC10A7, HGSNAT, DNAJC3, ABHD5, ARID2, MARS2, RCBTB1, GLIS3, EDNRA, MRPS7, COL1A2, REST, TINF2, ABCC1, MYH14, SYNE4, B2M, TXNL4A, GJB6, GUSB, RPS23, PORCN, HDAC8, CDK8, TTC19, ATP1A2, PNPT1, SUMF1, PEX11B, RFC1, EDNRB, SALL1, STAG2, AIFM1, DRC4, FGFR3, AFG2A, ARHGDIA, SMCHD1, SMARCB1, PPIP5K2, RAC1, ABCA7, SEC31A, ERCC3, RMND1, DVL3, SOX9, BTD, B4GALT7, CYP7B1, NLRP12, DHDDS, VPS11, SCO1, HACE1, SOX10, SLC39A8, SLC26A2, LHFPL5, ZNF335, INTU, ATN1, EFTUD2, CDKN1C, SPRY4, TUBB, ITM2B, GCH1, FANCA, MEGF8, STRA6, COG4, FAM149B1, SF3B4, EXOSC8, AP1S1, NSD1, SURF1, PMPCA, DIABLO, GLA, AFG3L2, CLCN7, SMC3, SLC29A3, GLB1, THRB, NAGA, P2RX2, FANCD2, FXN, SLC33A1, TRMT1, TBL1Y, NF2, CDK5RAP2, COQ7, SDCCAG8, CDC42, SLC52A3, FANCE, MN1, GNAS, GATA3, OSGEP, POLR3A, SHPK, CLDN14, PLS1, PMP22, MYCN, SDHA, SOBP, ANK1, PCLO, EIF3F, SLC22A4, NSMF, NARS2, PUS7, EHMT1, PCGF2, PRRX1, POU3F4, NRAS, SMARCA4, COX6A2, ASAH1, KIF5A, AP4S1, NOG, COL4A6, NDUFA13, LHX3, GRAP, POLG, TSHZ1, EP300, PEX6, KCNC3, MANBA, TMIE, CDC45, OTUD6B, GRXCR1, BRAF, SEC24D, GNAI3, ATP1A3, PRPS1, MAP1B, CLIC5, MYO15A, DUSP6, TNC, GIPC3, CHSY1, TECTA, TCIRG1, SERAC1, PGAP3, SGPL1, CSPP1, USP9X, TMPRSS3, AUH, OTOF, RTTN, CLPP, TRAF7, CHD7, GMPPB, DDR2, CD164, SNX14, APOA1, SLC5A5, MARVELD2, ELOVL1, NPHP1, RAB23, TFAP2A, KIF7, SNX10, FKBP14, SERPINH1, KIF21A, DNAI1, KCNQ4, CDCA7, SHANK3, GMNN, CHP1, IGF1, BSND, PEX7, POR, MET, SC5D, PTPN11, NSDHL, STAMBP, MCM2, TASP1, MRPL3, VPS45, HTRA2, ASPM, GSC, SECISBP2, ZNF687, ANKH, PMPCB, FARS2, AHI1, ADCY1, DMP1, RPGR, LEMD2, SPTLC1, AMER1, ASH1L, KDM3B, KIT, IDUA, DNAJC21, TANGO2, RDX, FRAS1, GMPPA, COCH, GTF2E2, TRRAP, SORD, VPS13B, CHD4, TNFRSF11A, SLITRK6, SUCLA2, ELAC2, CDH11, CDC14A, RERE, POLR1B, RFT1, ARL6, MRPS2, EYA1, DNM1L, CACNA1A, SIX1, MKKS, DLD, OTOA, QRSL1, COL9A1, MFN2, GBA2, TRMU, APTX, ERCC4, ALDH18A1, POLD1, GATA2, LRP2, TPM2, CCND1, MECOM, PIGO, FGFR2, LOXHD1, NLRP3, COL4A1, CNBP, SLC25A46, SLC6A20, FIBP, DKC1, PTDSS1, HS6ST1, PIGA, ARID1B, HCCS, ILDR1, MGAT2, PDE1C, PIGS, ACTB, CTNNB1, FLRT3, OTOGL, ELMOD3, GPSM2, KLHL7, ERAL1, CHM, SKI, CRYM, COG5, KIF11, SLC16A2, ATP2A2, DNAJC5, KCNE1, RUNX2, PIGL, POGZ, SLC26A5, DCHS1, BTK, GNA11, SCARF2, KCNJ13, EDN1, SLX4, PGAP2, PDK3, EPS8L2, MCM8, SOX6, TSR2, RPS6KA3, FGF10, OSBPL2, HAX1, GNS, CACNA1D, GATA1, MAF, DPF2, POU4F3, WBP2, EBP, DGUOK, EXOSC2, SACS, TWIST1, TYR, OPA1, FBN2, PNPLA2, ATP6AP1, ZMIZ1, PDGFRB, FAM20C, SLC4A11, RB1, KCNJ10, LMX1B, CTDP1, SLC9A1, PQBP1, PCDH15, PTEN, IGBP1, BEAN1, CREBBP, CIB2, MSRB3, BMP2, MYH9, IRX5, SLC19A2, PKDCC, NUP133, EYA4, CHST3, SGMS2, BCOR, SPTBN4, SHH, ST3GAL5, CSTB, PTH1R, PEX12, COL4A5, PLOD3, NUS1, XYLT2, GRXCR2, GPC3, PEX13, IFT140, CLDN9, FKBP10, TACO1, PTRH2, ASXL1, LRP5, G6PC3, CRTAP, DDX11, ACVR1, ACTN4, LRTOMT, SLC17A8, ALMS1, DNMT1, CARS2, SGSH, PIGB, OSTM1, SLC26A4, FDXR, GZF1, DMPK, DCDC2, ZNF462, COL11A1, SCN9A, COL27A1, CEP250, KCNQ1, C1QBP, COQ2, DHX30, TACR3, PEX2, EPS8, SNAP29, KISS1R, TTR, ROR1, MBTPS2, AMMECR1, BDP1, CD151, DCAF17, RNF216, MASP1, WDR81, CHCHD10, CEP78, ESPN, SEMA3A, ATRX, HOMER2, MTHFD1, LRP4, SNRPB, FANCC, XPNPEP3, SUCLG1, FLNB, ATP2B2, ADA, POMK, PRKAR1A, S1PR2, RET, MYO6, L2HGDH, COL11A2, GLYCTK, CHN1, PGM3, SIX5, PEX10, MERTK, UFM1, UQCC2, YME1L1, PEX1, MCM3AP, ESRRB, CCDC50, PTPN23, TNFRSF11B, AP1B1, GJB2, HPS6, UQCRFS1, CSF1R, SETBP1, SLC39A14, HGF, TBX1, TGFB1, TCOF1, NFIX, NDUFS4, FOXP2, FOXC1, LONP1, ERCC6, DHODH, ABCD1, CEACAM16, NAA10, CNTNAP1, COG7, SEMA3E, FIG4

Column: NIHMS1744539-supplement-7.xlsx-GWAS_Hearing_Loss_Genes-Gene_Symbol_Human
Caption: Figure S6B, and in basal cells for GWAS risk genes (Figure 6G; Figure S6C; **Table S6**)
Genes (74): COL2A1, NID2, ERO1A, EXOC6, IRX3, ILDR1, STRN, CCDC68, CCDC50, PHLDB1, RXRG, MYO7A, MYH9, UTP15, MYH14, TNC, SIK3, CRIP3, IQCB1, MMP2, GRHL2, PAX3, TECTA, IRX5, KLHDC7B, CLRN2, WFS1, GNAO1, TJP2, PTPRQ, OSBPL2, ARHGEF28, MITF, TMC1, EDNRB, ESPN, COL4A3, EYA4, COL11A2, DCLK1, CYP26A1, RBL2, SYNJ2, TRRAP, CHMP4C, DMXL2, RPGRIP1L, IRX6, ANKRA2, SOX2, COL11A1, LPCAT2, FTO, EAF2, MCM2, GPR137C, CEP55, MYO6, TYR, MYOF, FRMD6, PCDH20, TXNDC16, KITLG, GNG2, BAIAP2L2, RBP4, P2RX2, CEP104, KCNQ4, TUB, LMX1A, TRIOBP, SLC44A2

Column: NIHMS1744539-supplement-2.xlsx-OHC_Enriched-Human_sym
Caption: samples and detected 436 and 248 genes specifically enriched for OHCs and SCs, respectively (**Table S1**)
Genes (266): STRADB, SALL3, ATG4A, CD164L2, TNIP2, IFFO1, MLH1, UBAC1, SLC35C1, SERTAD3, NPHP3, NEIL2, TRIM65, CCNL1, GFI1, CFAP96, LRRC14B, ZNF282, ACCS, LRIG3, NIT2, RFX2, ARL5B, PARP16, KLHDC7B, TCF7, CFAP100, FSCN2, LOXHD1, KCNQ4, RPL10A, SRP19, SARNP, SPRED3, TSKU, SLC38A6, STX2, CLK2, QTRT1, ADAP2, ZNF692, FXYD7, IRF1, CLEC1A, RAD52, COL20A1, B3GALT4, PIGL, LRTM2, TMEM82, STK11IP, HDAC10, MLXIP, SCLT1, FAS, TENT2, ZNF566, ANKRD22, TMOD4, EGFL7, MCRIP2, FNIP2, CDCA4, CABLES2, RPL12, NRK, TCEA2, ING4, ADAMTS3, ZC3H7A, ATP23, STRC, LHFPL5, RNF138, PHF21B, ATAD2B, UCMA, B3GNT7, RAB11FIP2, CPSF4L, PPP1R27, MRPS2, CHRNA10, MISO1, LMOD3, ZDHHC12, ANKZF1, GBGT1, SLC26A5, ZNF697, ZNF280B, IL15RA, C22orf39, SNAI2, CATSPER2, PHTF2, FCF1, RPS10, ZCCHC3, RAB40C, TOM1, SH2D4B, TTLL10, ZDHHC13, CHRNE, FREY1, TMCO6, SPRYD4, TEAD4, ZNF691, ZC3H3, NME6, SH2B3, ACTN2, USP28, ESPN, BHLHA15, SRSF5, ITGA5, TMC1, ST6GALNAC4, SH3BP2, ZNF778, ZNF496, PCSK9, DOK3, RASGRF1, GXYLT1, PRDM5, CAPZA1, SPNS3, TNFRSF10A, LRRC28, SLC38A11, RHEBL1, CNDP1, DCX, MNT, ZNF414, C9orf72, FDXR, VPS54, EAF2, MAPKAPK5, IGF2BP2, LHX3, CCDC57, CAPN6, SNRNP70, MDFI, ADM, LIPT2, NAV1, APOOL, SLCO1B3, MEX3B, IGSF9, KBTBD8, CCNJ, ADRM1, MAGOHB, OCM, POLR3G, FAP, TET1, BLOC1S2, SBSN, MOB3A, BCL7C, TPK1, SRD5A1, ZCCHC7, C9orf85, BARHL1, DNMT3B, IZUMO4, LARGE2, ARHGAP8, NPHP4, BANP, ZNF878, AMY1C, YBEY, RASD1, CCDC28A, CHRNA9, E2F5, SNAI1, SIAH2, ZNF207, SLC10A6, CBX2, PCDHGB5, PPOX, DORIP1, HIC1, FHOD1, SLC45A3, AKNA, REEP4, NEMP2, TOX3, ZFAT, ARRDC4, HS3ST3B1, FAM78A, BCL2L12, SLC25A27, GK5, EFHC1, C5orf34, LRRC32, PITX1, WDFY2, LRTOMT, PBX4, KLF12, CDC25B, ELN, KCNE4, ZBTB46, NFXL1, MASP2, SLC66A1, PDSS1, SMPX, GALNT7, CFP, HTR1B, ZNF217, GRK4, TAF1D, RASA4, LAT2, ACTR5, TRPC3, DYTN, IFI30, KCTD21, ANKRD16, UBXN10, ISG20L2, PDLIM7, GLI2, TMPRSS7, SNRPN, MKRN3, DUSP22, LGALS4, ACTR6, MREG, CPSF4, GPR156, FBXO27, VASH1, CHD1, PARD6B, RALGPS1, CMC4, CCDC17, BHMT2, PI15, THAP3, ADAT3, TGDS, SOX5

Column: NIHMS1744539-supplement-2.xlsx-SC_Enriched-Human_sym
Caption: samples and detected 436 and 248 genes specifically enriched for OHCs and SCs, respectively (**Table S1**)
Genes (208): RNF182, KCNE5, GJC2, HTRA1, SLC4A4, MFGE8, TIMP4, KCNJ4, PRR18, DGKH, KCNJ9, SIDT1, LXN, PRLR, SLITRK4, PCDH11Y, SLITRK6, GRM3, DIPK1C, TECTB, SLC6A11, WNT7A, FHAD1, EXOC3L1, CSPG5, ZNF471, IFITM5, SCG3, MMD2, INSM1, MOG, IL21R, NKAIN4, TUBB2B, PSD2, GABRA2, HTR2C, C2orf72, ZIC3, CCDC190, SALL4, CDH10, FGFR3, SOX1, TNXB, NCAN, MPP3, SLC30A10, FABP5, SYT6, GAD1, TTPA, DNA2, KIAA0319, IGFBP6, ANGPT1, ST18, PTPN5, MAP6D1, ASCL1, CPE, CAMKV, SLC14A1, ATP10B, UNC13C, GPR3, NECAB2, ADCYAP1R1, TMEM132B, PENK, REM2, CALY, CLDN10, ICAM5, NLRC3, OTOG, GJA1, GFAP, SLC25A18, ADAMTS18, BPIFA1, TRIM6, MPZ, TMEM158, DLK2, LY6H, PRMT8, LOC728392, DLX6, SACK1D, GJB1, GPR17, PHKG1, STK32A, MAG, SOX2, PLAGL1, MLC1, RECQL4, CELF4, NGEF, REC8, HEPHL1, ASRGL1, SEC16B, ALDOC, ADORA2B, FABP7, ZNF428, ZC3H12A, CDH7, GRIA1, FOXD3, OLIG1, TTYH1, EGR2, TRO, TEKT1, KCNK6, CDK6, KCNA5, CCDC142, PDLIM4, SLC1A4, E2F1, DNAI2, SLC1A2, TNC, ARHGAP6, H1-10, HOPX, PTCHD1, CBS, NDRG2, TMEM121B, NIPAL4, SCN3B, FBXW10, CEACAM16, GDF6, DAO, PKD2L1, IL33, SLC6A1, PACRG, EGFL6, RBP7, SST, SDC1, DRC12, EFNB3, C11orf96, SLC32A1, XKR7, GDF10, CENPE, BAIAP3, PRSS41, BCAN, SLPI, SYTL3, TCEAL3, RASSF6, TFAP2B, ADAMTS4, MZF1, SLC27A2, PLA2G3, SCG2, CXCL14, FAM110D, SLC16A12, GABRA4, ZCCHC12, CNP, MRO, PTPN22, EPHB1, SLITRK5, HEPACAM, EN2, LAYN, ITIH3, BPIFB1, SDR16C5, RANGRF, E2F2, HSD3B7, NTSR2, SEC14L5, GLDC, LGALS3, SLC7A10, TTR, GRXCR1, PDE1B, MBP, TRIM9, HRH3, P4HA2, CCNE1, PLBD1, ACSBG1, RGS20, PLP1, DHH, BEX2, CYP2A13

Column: NIHMS1744539-supplement-8.xlsx-All_DEGs_drugs-Gene_Name
Caption: changes induced by noise, and therefore possibly prevent NIHL, was the anti-diabetic drug metformin (**Table S7**)
Genes (321): ENPP2, TYR, KIT, ACKR3, SIK1, CAMK2B, GABRG3, FGFR1, GAA, KCNB1, PRMT1, DRD2, CHRNE, NDUFS7, ATP1B3, NDUFS6, S1PR1, TUBB2A, MAPK3, PDE1B, SGPL1, GLRB, SCN3A, NDUFA1, PSMB5, FKBP1B, CTSD, NDUFA3, GRIK3, IL17RC, CPT1A, CA13, ODC1, CD38, RARA, PLAT, AKR1B1, NDUFA2, ESRRA, NTSR2, PRKACB, ATP1B1, HRH3, CACNA2D2, MMP2, MMP14, GABRA5, CSF1R, NISCH, SQLE, EPHA4, FKBP5, NTRK3, SCTR, KCND3, ACLY, PAK2, TGFBR1, BCL2L1, IRAK3, SIRT2, EIF2AK4, KCNA1, EPHA6, MAPT, DCLK2, CA7, PTGS1, HCN2, MAP3K19, KCNS2, MT-ND4, PRKCD, IL1A, LTA4H, NPY2R, SRC, F2R, LIPF, KCNG2, CD86, VEGFB, HMGCR, PRKDC, CACNA1B, PSMB1, NDUFV3, ATP1B2, NDUFA5, TNIK, CTSS, CA14, EPHA5, SSTR3, MAP2K3, TACR3, KCNN3, PRKCA, DAO, GRM3, PLA2G7, KCNB2, COMT, PLK3, KCNG1, GRIN2A, TUBB6, KCNS3, MAP2K6, SYK, P2RY12, PAK6, ADRA2C, RYR3, SCN8A, KCNQ3, ST14, CYP1B1, CA2, SLC1A3, TUBA4A, SLC9A3, KCNMA1, ATP1A1, FRK, TGFBR2, CHRNA1, GABRA6, GPR17, KCNA2, SLC1A1, BMPR1A, HDAC11, GABBR1, GRIK4, SRPK1, TKT, NCOR1, RAMP1, RPS6KA3, PIM1, TYMS, PRKD2, HTR1B, GLA, ADK, PRKD3, GRIK5, PPIB, MCL1, GSK3B, POLB, DYRK2, NDUFB7, ALPL, RBP4, FDPS, PDE4B, DCLK3, MAP3K3, NDUFS4, EBP, MAOA, GRIN3A, GLUL, MT-ND2, NDUFA12, STAT3, CLK4, GABRG2, NDUFA13, GRIA3, TUBA1A, PTGS2, ASNS, IL6ST, ASIC3, GDF11, PPP3CA, P2RX4, S1PR2, CDK5, GABRB1, ABHD12, HTR1A, SLC22A2, GABRA3, CTSB, SLC1A2, GABRA1, SOAT1, PDE4D, IL1B, CAMK2A, RIPK4, NDUFB3, SIK2, CALM1, S100B, NDUFB9, PLD1, AXL, KCNN2, CCND1, MT-ND5, CYP51A1, JAK1, HSP90AA1, PSMB8, PARP3, TUBB4A, NDUFA8, KCNC2, TUBB, HDAC3, CD274, ITGB1, TUBB2B, MAP4K5, MERTK, NTRK2, CAMK2G, VCP, HSD11B1, HPRT1, NDUFC1, HPSE, KCNC3, ROCK2, F3, NUAK1, CACNA1C, ESR1, COXFA4L2, ALOX5AP, CNR1, CAMK1D, LATS2, L3MBTL3, ATP1A3, EPHB4, NR1H4, GRIN1, CACNA1H, CTSA, TUBA1B, SCN1A, MAPK12, SNAP25, PRNP, CATSPER2, NDUFB5, EPHB1, MGLL, TLR7, MT-ND1, PTK2B, EDNRB, PSMB2, KCNJ11, COXFA4, GABRB3, THRA, HNMT, CAMKK1, IFNAR2, SLC12A2, CHRM1, VEGFA, DDR1, TSPO, PRKCE, IKBKE, PIM2, ERBB3, PLK4, CTSV, NFKB2, CAMK1, BRSK2, SLC46A1, GRM5, TXNRD1, OPRL1, ATP1A2, ADAM9, ABHD6, MAOB, HTR2C, CA12, EPHA2, SIGMAR1, HSPA8, MKNK2, EPHA3, PLAU, MYT1, IFNAR1, NDUFS5, PIM3, SMO, KCNN4, GRIA2, GLRA2, ADRB2, IKBKB, MT-ND3, GRIN2B, YARS1, CA3, DCLK1, PTGER3, CAMK1G, ADRB3, TNK2, SV2A, BRSK1, MT-ND6, FLT3, PDE1A, HRH1

Column: NIHMS1744539-supplement-8.xlsx-Drugs_opposing_gene_kinetics-Gene_Name
Caption: changes induced by noise, and therefore possibly prevent NIHL, was the anti-diabetic drug metformin (**Table S7**)
Genes (103): PLAT, GABRG3, TUBB6, MAOB, NDUFA5, PRKCD, GABRB1, NDUFA12, PSMB8, RAMP1, GABRA3, NDUFB9, PTGER3, GRM3, CATSPER2, GLA, GABRB3, ESR1, ROCK2, NDUFS4, TUBB2B, VEGFA, CHRNA1, HTR2C, MT-ND2, ADRA2C, CHRNE, IL6ST, HRH1, NDUFS5, THRA, NTSR2, F2R, ODC1, PSMB5, ACLY, ADRB2, MT-ND1, KCNN4, CD274, MT-ND6, GLRA2, GABBR1, HTR1A, CD38, SSTR3, MT-ND5, TLR7, IL1B, DRD2, CNR1, HTR1B, FGFR1, NDUFA2, KCNQ3, GABRA5, ITGB1, GSK3B, SMO, NDUFB7, ADRB3, ERBB3, NDUFB5, KCNJ11, S1PR2, GABRA1, HMGCR, PSMB1, IL17RC, PARP3, PDE4D, NDUFC1, GDF11, KCNMA1, NDUFA13, EPHA3, FRK, KCNN3, EPHA2, NDUFS6, GABRG2, GAA, ASIC3, PTGS2, NDUFA3, CHRM1, JAK1, SCTR, NDUFA8, SLC46A1, EDNRB, MT-ND4, PSMB2, EPHB4, GLRB, SIGMAR1, FDPS, PDE4B, COXFA4, S1PR1, TUBB, MAOA, TXNRD1
